Paper: PMC8138011
Gene lists read by software from the paper's tables and supplementary files (Rummagene). Names were converted to human gene symbols, whatever the organism studied; row order is not kept.

Column: 41389_2021_330_MOESM4_ESM.docx-0-Gene
Caption: manufacturer’s instruction. The forward and reverse primers used in PCR are detailed in Table **S3**  Table S3
Genes (22): RHOV, THBS1, RHOU, TMPO, ID2, CUL3, SNAI2, ZNF33B, YAP1, CDC42, BMP2, LMNB1, MAPK9, FOS, PTEN, MYC, GAPDH, CBX5, NFKBIA, MMP7, PSMC2, RPS6KA3
